Paper: PMC5921048
Source: Rummagene, which extracts columns of genes from supplementary tables. Genes are given as human symbols even where the study used another organism, and not in the table's order.

Column: v1.xml-Table_2-Gene_symbol
Genes (23): ARHGAP32 CAPN6 DCX DLK1 H4C3 LPAR3 LRRC17 MAPT MARK2 MMP16 NFIC NRXN2 PDPK1 PRSS21 PSD3 RELN RSPO1 SCGB3A1 SLITRK6 SOX4 SPATS2 TRIM2 ZNF573

Column: v1.xml-Table_3-Gene_symbol
Genes (41): ANGPT2 ANKRD10 ASPH ATP13A3 CCNL1 CD44 CLIC4 COBLL1 DDR2 DNASE1L3 EMP1 FERMT2 HIPK3 IL6ST ITIH5 MAN1A1 MAP3K8 MBNL1 MSN PABPC1 PHACTR2 PICALM PTPRB S100A10 SAA1 SAMD4A SAT1 SLC25A37 SMAD3 SORBS1 SOS1 SRPX2 SVEP1 SYNE2 TGFBR2 TNFRSF11B TNMD UHMK1 VMP1 YTHDF3 ZEB1
